Paper: PMC9917028
Gene lists read by software from the paper's tables and supplementary files (Rummagene). Names were converted to human gene symbols, whatever the organism studied; row order is not kept.

Column: ijms-24-02175.nxml--GeneID
Caption: overexpression cells compared to the control. In contrast, DOK3 and RNA28SN5 were emphatically down-regulated (**Table 1**)  The function annotation of several important DGEsKIAA0754POMKNCR3LG1FOSTSIXSLC2A3LBHDOK3RNA28SN5
Genes (7): DOK3, FOS, LBH, MACF1, NCR3LG1, POMK, SLC2A3
